Gene lists read by software from the paper's tables and supplementary files (Rummagene). Names were converted to human gene symbols, whatever the organism studied; row order is not kept.

Genes (5): ALKBH5, FTO, METTL14, METTL3, WTAP
Column: 12943_2022_1500_MOESM1_ESM.docx-0-M6A_Enzymes
Caption: Binding the ligand with membrane receptor can trigger the activation of p85 and recruit p**1**  Additional file 1: Table 1. The metabolism-related pathways in cancer with m6A enzymes. Table 2. Metabolism-related transcription factors with m6A enzymes. Table 3. The metabolism-related non-coding RNA in cancer with m6A enzymes

Genes (9): ALKBH5, FTO, IGF2BP1, METTL14, METTL3, WTAP, YTHDF1, YTHDF2, YTHDF3
Column: 12943_2022_1500_MOESM1_ESM.docx-1-M6A_Enzymes

Genes (8): ETS1, FOXM1, MYC, NANOG, POU5F1, SOX2, TP53, YAP1
Column: 12943_2022_1500_MOESM1_ESM.docx-1-Related_Transcription_factors

Genes (12): ALKBH1, ALKBH5, HNRNPA2B1, METTL14, METTL16, RBM15, RBM15B, WTAP, YTHDC1, YTHDC2, YTHDF2, YTHDF3
Column: 12943_2022_Article_1500.nxml--Type
Caption: HK**2**  The relationship between m6A enzymes and cancer metabolismCervical cancerWTAPMETTL3; IGF2BP2; IGF2BP3KIAA1429YTHDC1ALKHB5FTOIGF2BP2FTO; YTHDF1YTHDF1; IGF2BP3METTL14Hepatocellular carcinomaHNRNPA2B1Renal clear cell carcinomaIGF2BP1METTL3

Genes (9): FTO, HNRNPA2B1, IGF2BP1, IGF2BP2, METTL14, METTL3, VIRMA, WTAP, YTHDC1
Column: 12943_2022_Article_1500.nxml--Cancer_Type

Paper: PMC8753874
